Paper: PMC12696503 (part 1 of 2)
Source: Rummagene, which extracts columns of genes from supplementary tables. Genes are given as human symbols even where the study used another organism, and not in the table's order.

Column: mmc1.pdf-11-ABCA1; mmc3.pdf-23-ABCA1
Genes (14): ABCA1, COL5A3, DENND5B, EXOC7, HERC1, INSR, MFAP5, MLXIPL, PCSK1, PLIN1, PPARG, SLTM, TRIP10, UBR2

Column: mmc1.pdf-14-Cas9_empty; mmc1.pdf-15-Gene; mmc2.xlsx-ST15_KD_RNA-seq_diff_expr-knockdown_cell_line; mmc3.pdf-26-Cas9_empty; mmc3.pdf-27-Gene
Genes (12): ABCA1, COL5A3, DENND5B, EXOC7, HERC1, INSR, MFAP5, MLXIPL, PPARG, SLTM, TRIP10, UBR2

Column: mmc2.xlsx-ST3_Significant_genes-Gene_symbol; mmc2.xlsx-ST3_Significant_genes-Ensembl_ID
Genes (76): ABCA1, ABCC10, ADAMTS3, AFF3, ANKRD12, APBA1, APOM, ATP13A1, BIN1, BLTP1, CHMP4B, CLK3, COL5A3, CPM, CRYBG3, CTXN2, DBX1, DEFB112, DENND5B, DIDO1, EI24, EIF4A1, EXOC7, FBN2, FEZF2, FXYD5, GABRA5, GIGYF1, GIPR, GLP1R, GPATCH2, GPR151, HECTD4, HERC1, HOXC9, HPDL, IFFO2, INHBE, INSR, KEAP1, KIF18B, KIF1B, MC4R, MFAP5, MLXIPL, MMACHC, MYCBP2, OPN1LW, PCBD2, PCSK1, PDE3B, PKD1, PKP4, PLCB4, PLD1, PLIN1, PLIN4, PPARG, PTPRG, RHOJ, RIF1, RLN1, RPRD2, SLC12A5, SLC6A7, SLTM, SMIM12, SOX8, STAB1, TM4SF20, TOX4, TRIP10, UBR2, UBR3, VGF, ZNF512B

Column: mmc2.xlsx-ST4_All_of_Us_replication-gene_id; mmc2.xlsx-ST7_Obesity_age-of-onset-Gene; mmc2.xlsx-ST8_Combined_evidence-Ensembl_ID
Genes (69): ABCA1, ABCC10, ADAMTS3, AFF3, ANKRD12, APBA1, APOM, ATP13A1, BIN1, BLTP1, CLK3, COL5A3, CPM, CRYBG3, CTXN2, DBX1, DENND5B, DIDO1, EI24, EIF4A1, EXOC7, FBN2, FXYD5, GABRA5, GIGYF1, GIPR, GPATCH2, GPR151, HECTD4, HERC1, HOXC9, HPDL, IFFO2, INHBE, INSR, KEAP1, KIF18B, KIF1B, MC4R, MFAP5, MLXIPL, MMACHC, MYCBP2, OPN1LW, PCSK1, PDE3B, PKD1, PKP4, PLCB4, PLD1, PLIN1, PLIN4, PPARG, PTPRG, RHOJ, RIF1, RLN1, RPRD2, SLC12A5, SLC6A7, SLTM, SMIM12, SOX8, STAB1, TOX4, TRIP10, UBR2, UBR3, ZNF512B

Column: mmc2.xlsx-ST4_All_of_Us_replication-gene_symbol; mmc2.xlsx-ST8_Combined_evidence-Gene_symbol
Genes (68): ABCA1, ABCC10, ADAMTS3, AFF3, ANKRD12, APBA1, APOM, ATP13A1, BIN1, CLK3, COL5A3, CPM, CRYBG3, CTXN2, DBX1, DENND5B, DIDO1, EI24, EIF4A1, EXOC7, FBN2, FXYD5, GABRA5, GIGYF1, GIPR, GPATCH2, GPR151, HECTD4, HERC1, HOXC9, HPDL, IFFO2, INHBE, INSR, KEAP1, KIF18B, KIF1B, MC4R, MFAP5, MLXIPL, MMACHC, MYCBP2, OPN1LW, PCSK1, PDE3B, PKD1, PKP4, PLCB4, PLD1, PLIN1, PLIN4, PPARG, PTPRG, RHOJ, RIF1, RLN1, RPRD2, SLC12A5, SLC6A7, SLTM, SMIM12, SOX8, STAB1, TOX4, TRIP10, UBR2, UBR3, ZNF512B

Column: mmc2.xlsx-ST5_Genebass_PheWAS-gene_symbol
Genes (40): ABCA1, ADAMTS3, AFF3, ANKRD12, APBA1, ATP13A1, BIN1, CTXN2, DIDO1, FBN2, FXYD5, GIGYF1, GPATCH2, GPR151, HERC1, HOXC9, HPDL, INHBE, INSR, KIF1B, MC4R, MLXIPL, MMACHC, MYCBP2, PCSK1, PDE3B, PKD1, PLD1, PLIN1, PLIN4, PPARG, RIF1, RLN1, SLC12A5, SLTM, SOX8, STAB1, UBR2, UBR3, ZNF512B

Column: mmc2.xlsx-ST5_Genebass_PheWAS-gene_id
Genes (41): ABCA1, ADAMTS3, AFF3, ANKRD12, APBA1, ATP13A1, BIN1, BLTP1, CTXN2, DIDO1, FBN2, FXYD5, GIGYF1, GPATCH2, GPR151, HERC1, HOXC9, HPDL, INHBE, INSR, KIF1B, MC4R, MLXIPL, MMACHC, MYCBP2, PCSK1, PDE3B, PKD1, PLD1, PLIN1, PLIN4, PPARG, RIF1, RLN1, SLC12A5, SLTM, SOX8, STAB1, UBR2, UBR3, ZNF512B

Column: mmc2.xlsx-ST6_Sex_diff_gene_burden-gene_symbol; mmc2.xlsx-ST6_Sex_diff_gene_burden-gene_id
Genes (23): ACVR1C, ANKRD12, BLTP1, CASQ1, COL5A3, DIDO1, GIGYF1, GPR151, INSR, KEAP1, MLXIPL, PCSK1, PDE3B, PKD1, PLD1, PLIN1, PLIN4, PLXND1, PPARG, SENP5, SLC12A5, TINF2, ZNF841

Column: mmc2.xlsx-ST15_KD_RNA-seq_diff_expr-ensembl
Genes (1941): A1BG, A2M, AADAC, AADACL2, AASS, ABCA10, ABCA3, ABCA6, ABCA7, ABCA8, ABCA9, ABCB11, ABCB5, ABCC6, ABCC9, ABCG2, ABI3BP, ACACB, ACAN, ACAT2, ACE, ACER2, ACKR3, ACKR4, ACOT7, ACP7, ACSBG1, ACSM5, ACVR1C, ACVRL1, ADA2, ADAM11, ADAM19, ADAM28, ADAM33, ADAM8, ADAMDEC1, ADAMTS10, ADAMTS14, ADAMTS15, ADAMTS17, ADAMTS3, ADAMTS4, ADAMTS8, ADAMTS9, ADAMTSL4, ADAP2, ADCY4, ADCYAP1R1, ADGRD1, ADGRE1, ADGRF4, ADGRF5, ADGRG1, ADGRG6, ADH1B, ADH4, ADH7, ADHFE1, ADIPOQ, ADM, ADORA1, ADRA2A, ADRA2C, ADTRP, AEBP1, AEN, AFF3, AGPAT5, AGT, AGTR1, AHNAK2, AICDA, AIF1L, AIMP2, AKAP12, AKAP5, AKAP6, AKNAD1, AKR1B10, AKR1B15, AKR1C1, AKR1C2, AKR1C8, ALDH1A1, ALDH1A3, ALOXE3, ALPK2, ALPK3, ALPL, ALS2CL, AMPH, AMY1C, AMZ1, ANAPC15, ANGPT4, ANGPTL1, ANGPTL2, ANGPTL5, ANGPTL7, ANK1, ANK2, ANK3, ANKDD1A, ANKDD1B, ANKLE1, ANKRD1, ANKRD33B, ANKRD65, ANLN, ANO2, ANO3, ANO4, ANO9, ANTXR2, ANXA10, ANXA4, ANXA8, AOC1, AOC3, AOX1, AP3B2, APBA1, APBB1IP, APELA, APLN, APLNR, APLP1, APOB, APOBEC3B, APOD, APOE, APOL1, APOL4, APOO, AQP11, AQP7, AQP7B, AR, ARC, AREG, ARFGEF3, ARG2, ARHGAP11A, ARHGAP20, ARHGAP26, ARHGAP27, ARHGAP4, ARHGDIB, ARHGEF10L, ARHGEF28, ARHGEF3, ARHGEF33, ARL9, ARMCX5-GPRASP2, ARMH1, ARNT2, ARSG, ARSI, ARSJ, ARVCF, ASB2, ASB9, ASF1B, ASNS, ASPA, ASPM, ASPN, ASTN1, ATOH8, ATP11A, ATP1A2, ATP2B3, ATP8B2, AUNIP, AURKA, AURKB, AUTS2, AVPR1A, AXIN2, AZGP1, B3GALT2, B3GNT5, B4GALNT1, B4GALT5, BACE2, BAIAP2L2, BANK1, BATF, BCAS4, BCHE, BCL11B, BDH1, BDNF, BEX2, BFSP1, BHMT2, BIRC3, BIRC5, BLM, BLOC1S1, BMF, BMP4, BMP6, BMP8B, BMPER, BOC, BOLA3, BPI, BPIFB4, BRCA1, BRCA2, BRINP2, BRINP3, BRIP1, BTBD18, BTBD19, BUB1, BUB1B, C10orf105, C11orf21, C11orf87, C11orf96, C14orf180, C15orf62, C16orf89, C17orf107, C19orf38, C1QL4, C1QTNF1, C1QTNF4, C1QTNF5, C1QTNF6, C1QTNF7, C1R, C1S, C1orf162, C1orf226, C2, C21orf140, C3, C3orf52, C4B, C6, C6orf132, C6orf141, C7, C8orf34, CA4, CABLES1, CACHD1, CACNA1B, CACNA1G, CACNA1I, CACNA2D3, CACNA2D4, CACNB2, CACNB4, CADM3, CALB2, CAMK1D, CAPN3, CAPN6, CARD16, CARMIL2, CATSPER1, CATSPERE, CATSPERQ, CATSPERZ, CAVIN2, CCDC152, CCDC154, CCDC159, CCDC170, CCDC181, CCDC183, CCDC190, CCDC69, CCDC80, CCL11, CCL13, CCL20, CCL5, CCL8, CCN5, CCNA2, CCNB1, CCNB2, CCND2, CCNE2, CCNF, CCNO, CCR7, CCT6B, CD160, CD163L1, CD24, CD248, CD302, CD34, CD36, CD37, CD4, CD7, CD70, CD74, CD80, CD82, CD9, CDA, CDC14B, CDC20, CDC25A, CDC25C, CDC42EP3, CDC42EP5, CDC45, CDC6, CDCA3, CDCA5, CDCA7, CDCA8, CDH13, CDH15, CDH20, CDH9, CDHR4, CDK1, CDKN2B, CDKN3, CDON, CDS1, CDT1, CEBPA, CECR2, CEL, CELF2, CEMIP, CENPA, CENPE, CENPF, CENPH, CENPI, CENPK, CENPM, CENPS-CORT, CENPU, CEP295NL, CEP55, CES4A, CFAP210, CFAP47, CFAP54, CFAP70, CFB, CFD, CFLAR, CGREF1, CHAC1, CHAF1B, CHCHD10, CHDH, CHI3L1, CHI3L2, CHL1, CHLSN, CHML, CHN2, CHRD, CHRDL1, CHRNA2, CHRNB2, CHST15, CIDEC, CILP, CILP2, CIMAP1B, CIMAP1C, CIMAP3, CIP2A, CITED1, CITED4, CKAP2, CKAP2L, CKS2, CLCA2, CLCN4, CLCNKA, CLDN1, CLEC18B, CLEC3B, CLGN, CLIC2, CLSPN, CLSTN3, CLU, CMTM3, CMYA5, CNBD2, CNGA3, CNR1, CNTFR, CNTN2, CNTN3, CNTN6, CNTNAP5, COL10A1, COL11A1, COL12A1, COL14A1, COL18A1, COL21A1, COL24A1, COL4A1, COL4A2, COL4A4, COL4A5, COL4A6, COL6A6, COL8A1, COL8A2, COL9A2, COLEC12, COLQ, COMP, CORIN, CORO2A, CORO6, CORT, COTL1, COX7B2, COXFA4L2, CP, CPA6, CPAMD8, CPB1, CPPED1, CPT1B, CPZ, CREG1, CRISPLD2, CRYAB, CRYBG1, CRYM, CSF1, CSMD2, CSRNP1, CTPS1, CTSF, CTSH, CTSK, CTSS, CXCL1, CXCL12, CXCL2, CXCL3, CXCL5, CXCL6, CXCL8, CYBRD1, CYGB, CYP19A1, CYP21A2, CYP26B1, CYP27A1, CYP27C1, CYP4B1, CYP4F12, CYP4F22, CYP4X1, CYS1, CYTL1, DAAM2, DAB2IP, DAPK2, DAW1, DAZL, DBF4, DCAF4L1, DCAF8L1, DCAF8L2, DCBLD2, DCLK1, DCN, DCXR, DDIT4L, DDN, DENND2B, DENND2D, DENND5B, DEPDC1, DEPDC1B, DEPP1, DGKG, DHRS11, DHRS2, DHRS3, DIAPH3, DIO1, DIO2, DIPK1B, DKK2, DLGAP5, DLK2, DLX1, DLX2, DLX3, DLX5, DLX6, DMBT1, DMC1, DMKN, DMTN, DNAAF3, DNAJC12, DNAJC22, DNAJC9, DNASE1L3, DND1, DNER, DOCK4, DPEP1, DPF1, DPP4, DPT, DPYD, DPYS, DRAM1, DRAP1, DRC5, DRP2, DSP, DTL, DTX4, DUSP15, DUSP2, DUSP5, DYNLT2B, DYNLT4, DYNLT5, E2F7, E2F8, EBP, ECM1, EDNRB, EEF1B2, EEF1E1, EFCAB12, EFCAB5, EFEMP1, EFHD1, EFNB1, EGR1, EGR2, EGR3, EIF4EBP1, ELANE, ELAPOR2, ELFN1, ELN, ELOVL3, EMB, EME1, EMILIN2, EMX2, ENPEP, ENPP3, ENPP5, EPAS1, EPHA2, EPHA3, EPHA4, EPHA5, EPHB3, EPOP, EPPIN, EPPK1, ERCC6L, EREG, ERMAP, ERN2, ESCO2, ESPL1, ESR1, ESYT3, ETV4, EVA1A, EVI2A, EVI2B, EXO1, EYA2, EYA4, EZR, F10, F12, F2RL1, FABP4, FABP5, FABP7, FAIM2, FAM107A, FAM110B, FAM111B, FAM149A, FAM151A, FAM153A, FAM180B, FAM186B, FAM20A, FAM222A, FAM47E, FANCA, FANCB, FANCD2, FANCI, FAP, FAT2, FAT3, FAXC, FAXDC2, FBLIM1, FBLN1, FBLN2, FBXO27, FBXO32, FBXO41, FBXO43, FCGR3A, FCGR3B, FCGRT, FCRLA, FCRLB, FDFT1, FDPS, FER1L6, FERMT3, FEZ1, FFAR3, FGF1, FGF13, FGF16, FGF18, FGF5, FGF7, FGFBP3, FGL2, FGR, FHIP1A, FHIT, FIBIN, FILIP1, FKBP1B, FLRT2, FMNL1, FMO1, FMO2, FMO3, FMO4, FMOD, FN3K, FNDC1, FNDC4, FNDC5, FOLR3, FOS, FOSB, FOSL1, FOXA3, FOXC2, FOXD4, FOXG1, FOXL1, FOXM1, FOXO1, FOXR2, FPR1, FPR3, FRAS1, FRMD3, FRZB, FSD1, FSIP2, FXYD1, FYB1, FZD3, FZD4, G0S2, GAA, GAB2, GADD45A, GALE, GALNT12, GALNT16, GALNT18, GAP43, GAPDH, GAS1, GAS2L2, GAS6, GAS7, GASK1B, GBGT1, GBP2, GCA, GCH1, GCNT1, GCNT2, GDF5, GDF6, GDF7, GDPD3, GDPD5, GGH, GHR, GINS1, GINS2, GINS4, GIPC2, GJD3, GKAP1, GLDN, GLI1, GLUL, GLYAT, GLYATL1, GLYCTK, GNAL, GOLGA8A, GOLGA8H, GOLGA8Q, GP1BB, GPC4, GPC6, GPD1, GPER1, GPNMB, GPR137B, GPR150, GPR153, GPR3, GPR62, GPR63, GPR65, GPR78, GPRASP1, GPRC5B, GPSM3, GPX3, GRAMD1C, GRAMD4, GREB1L, GRHL2, GRIA3, GRID2, GRIN2A, GRIN2B, GRIN3B, GRIP2, GRK7, GSAP, GSG1, GSN, GSTM2, GTSE1, GUCY1A1, GUCY1A2, GUCY1B1, GXYLT2, GYG2, GYPC, H1-2, H1-4, H2AC11, H2AC18, H2AC20, H2AC8, H2BC11, H2BC15, H2BC17, H2BC6, H2BC9, H3C10, H4C5, H6PD, HACD1, HAND2, HAPLN1, HAPLN3, HAPLN4, HAS1, HASPIN, HAVCR1, HAVCR2, HBA1, HBE1, HBEGF, HBG2, HDHD3, HEG1, HELLS, HEPH, HERC1, HES7, HEY1, HEY2, HFM1, HGF, HHIP, HHIPL1, HHIPL2, HIC1, HIF3A, HIVEP2, HJURP, HLA-B, HLA-C, HLA-DPA1, HLA-DRA, HLA-DRB1, HLA-F, HMCN1, HMGA1, HMGA2, HMGB3, HMGCS1, HMGN2, HMMR, HNF4G, HOMER1, HOXA11, HOXA5, HOXA7, HOXB3, HOXB7, HOXD10, HP, HPD, HPGD, HPR, HR, HRNR, HROB, HS3ST1, HS6ST3, HSD11B1, HSD11B2, HSD17B14, HSD17B6, HSPA6, HSPB2, HSPB7, HTR1F, HTR2A, HTR7, HTRA3, ICAM1, ID1, ID3, ID4, IDH2, IDI1, IER3, IFI27, IFI30, IFI6, IFIT1, IFIT2, IFITM1, IGF1, IGF2, IGFBP2, IGFBP4, IGFBP5, IGFN1, IGLON5, IGSF10, IGSF9B, IL11, IL11RA, IL12RB1, IL13RA2, IL15RA, IL16, IL17RD, IL17RE, IL18R1, IL18RAP, IL1R1, IL23R, IL2RB, IL31RA, IL32, IL33, IL33R, IL4I1, IL4R, IL6, IL6R, IL7R, INA, INHBB, INHBE, INMT, INSC, INSRR, INSYN1, INSYN2B, IP6K3, IQCN, IQGAP2, IQGAP3, IRF2BPL, IRF4, IRS2, ISG20, ISM1, ITGA10, ITGA2B, ITGA3, ITGA5, ITGA7, ITGA8, ITGB3, ITGB8, ITIH3, ITIH4, ITPKA, ITPKB, ITPR1, ITPR3, ITPRIP, ITPRIPL1, JAK3, JAKMIP2, JAKMIP3, JCAD, JPH2, JPT1, KAZN, KBTBD3, KBTBD8, KCNA1, KCNB1, KCND1, KCND2, KCND3, KCNE3, KCNG1, KCNIP2, KCNJ6, KCNJ9, KCNK15, KCNK6, KCNK7, KCNQ5, KCNT2, KCTD12, KCTD19, KCTD8, KDM7A, KDR, KHDRBS3, KIAA1671, KIAA1755, KIF11, KIF14, KIF15, KIF18A, KIF18B, KIF20A, KIF20B, KIF22, KIF23, KIF24, KIF26B, KIF2C, KIF4A, KIF5C, KIFC1, KIFC3, KIRREL3, KLF14, KLF15, KLHDC8B, KLHDC9, KLHL10, KLHL33, KLHL35, KLHL38, KLHL4, KLHL41, KLRC2, KNL1, KNSTRN, KPNA2, KREMEN1, KRT36, KRT7, KRTAP1-5, KRTAP5-8, KRTAP5-9, LAMA2, LAMA3, LAMA4, LAMB1, LASP1NB, LAT, LAYN, LBH, LBP, LCNL1, LCP2, LEF1, LEPR, LFNG, LGALS12, LGR5, LHFPL6, LIF, LIMCH1, LIN7B, LINGO1, LINGO2, LINGO3, LIPE, LIPG, LIPJ, LMNB1, LMNTD1, LMO7, LMTK1, LOC102723451, LOC124904411, LOC124906892, LOC128071547, LOC728392, LOXL2, LOXL4, LPAR2, LPAR4, LPL, LRATD2, LRCH2, LRIG1, LRP1, LRP5, LRRC15, LRRC2, LRRC31, LRRC32, LRRC75B, LRRIQ3, LRRK2, LRRN4CL, LRTM2, LSAMP, LTBP3, LTBP4, LUM, LUZP2, LVRN, LY6K, LYRM9, M1AP, MAB21L3, MACROH2A2, MAD2L1, MAF, MAGEA1, MAGEA12, MAGEA2B, MAGEA3, MAGEA6, MAGEB18, MAGEB6, MAGEC1, MAGEC2, MALL, MAML3, MAN1A1, MAN1C1, MANEAL, MANSC1, MAOA, MAP1LC3C, MAP2, MAP3K12, MAP3K8, MAP6, MAPK8IP2, MASP1, MAST1, MATN2, MATN3, MATN4, MBP, MC4R, MCAM, MCC, MCF2L, MCF2L2, MCM10, MCM5, MCTP1, MDGA1, ME1, MECOM, MED12L, MEGF6, MELK, MELTF, MEST, MET, MFAP4, MFAP5, MFGE8, MGAM, MGLL, MGP, MICAL2, MILR1, MITF, MKI67, MKRN3, MLIP, MLLT11, MLPH, MLXIPL, MME, MMP1, MMP11, MMP2, MMP28, MMP3, MN1, MND1, MORN3, MPZ, MRC1, MRGPRE, MRGPRF, MRO, MSMO1, MSR1, MT1E, MT1F, MTFP1, MTFR2, MTSS1, MUC1, MUC15, MUC4, MUC6, MVD, MX2, MYBL1, MYBL2, MYCBP, MYEF2, MYH14, MYH15, MYLK, MYMX, MYO15A, MYO1D, MYO1H, MYO7B, MYOC, MYOM3, MYOT, MYOZ2, MYPN, N4BP2L1, N4BP3, NAA11, NAALADL1, NALCN, NANOS1, NAPSA, NBEAL2, NCAPG, NCAPH, NCR3LG1, NDC80, NDNF, NEBL, NEDD9, NEFM, NEIL3, NEK2, NETO2, NEURL1, NFAM1, NFE2, NINJ2, NKPD1, NKX3-1, NKX3-2, NME1, NNMT, NOCT, NOG, NOXA1, NPAS1, NPAS4, NPC1L1, NPDC1, NPIPB2, NPR1, NPTX1, NPY1R, NPY2R, NQO1, NR3C2, NR4A1, NRCAM, NRG1, NRG2, NRG3, NRGN, NRM, NRP2, NRROS, NSD2, NT5C1A, NTAQ1, NTF3, NTN1, NTN3, NTNG2, NUF2, NUPR2, NUSAP1, NXPH3, NYNRIN, OAS1, OAS2, OAS3, OASL, OBSCN, ODAD4, ODC1, OGN, OIP5, OLAH, OLFM2, OLFML1, OLFML2A, OLFML3, OMD, OMG, OPN3, OR1Q1, OR4D9, OR51E2, ORC1, ORC6, OSR1, OSR2, OTOGL, OTUD1, P2RY1, P2RY12, P2RY14, P4HA2, PAFAH1B3, PAGE2, PAGE2B, PAGE5, PALM, PALMD, PAQR4, PAQR5, PARD3B, PARM1, PARP14, PASK, PATL2, PBK, PBXIP1, PCDH7, PCDH9, PCDHA1, PCDHA6, PCDHAC2, PCDHB11, PCDHB12, PCDHB4, PCDHB6, PCDHB7, PCDHGA10, PCDHGA5, PCDHGB1, PCDHGC4, PCED1B, PCK1, PCLAF, PCLO, PCNA, PCSK5, PCSK9, PDE1C, PDE3B, PDE4D, PDGFA, PDGFD, PDGFRB, PDGFRL, PDK4, PDPN, PDSS1, PDZD2, PEAK3, PEAR1, PECAM1, PENK, PF4, PFKP, PGAP4, PGBD5, PGF, PGM5, PHACTR1, PHKA1, PHKG1, PHLDA1, PHOSPHO2, PIANP, PIK3C2B, PIK3IP1, PIK3R1, PILRA, PIMREG, PIPOX, PITX1, PKD1L2, PKDCC, PKDREJ, PKHD1L1, PKMYT1, PKP2, PLA2G2A, PLA2G5, PLA2R1, PLAAT4, PLAAT5, PLBD1, PLCB4, PLCL1, PLCXD2, PLCXD3, PLEKHA7, PLEKHB1, PLEKHF1, PLEKHG1, PLEKHG3, PLEKHG6, PLEKHN1, PLIN1, PLIN4, PLK1, PLK4, PLPP3, PLPP4, PLTP, PLXDC1, PLXNA2, PLXNA4, PLXNC1, PMAIP1, PMP22, PNCK, PNMA2, PNMA8A, PNP, PNPLA7, POC1A, PODN, PODXL, POLE2, POLQ, POPDC2, POU3F3, POU5F1, PPA2, PPARGC1A, PPARGC1B, PPDPF, PPFIBP2, PPL, PPM1L, PPP1R14A, PPP1R1A, PPP1R1B, PPP1R3B, PPP1R3G, PPP1R9A, PPP2R2B, PRAG1, PRC1, PRDM11, PRDM6, PRELP, PREX1, PRG4, PRICKLE1, PRKAG3, PRKAR2B, PRKG2, PRKX, PRLR, PRODH, PROK1, PROS1, PROSER2, PROX2, PRPH2, PRR11, PRR36, PRRG4, PRRT4, PRSS23, PRSS3, PRXL2A, PRXL2C, PSAT1, PSG1, PSG4, PSG5, PTCH2, PTCHD4, PTGDS, PTGER2, PTGER3, PTGES, PTGIR, PTGIS, PTGS2, PTH1R, PTHLH, PTK2B, PTK7, PTPN22, PTPRG, PTPRR, PTPRU, PTTG1, PYGM, PYHIN1, QPCT, QPRT, RAB20, RAB27B, RAB39B, RAB40AL, RAB6B, RAC2, RAD51, RAD51AP1, RAD54B, RAD54L, RAET1G, RAI2, RAMP1, RAMP2, RAPGEFL1, RAPSN, RARRES1, RASD2, RASL11A, RASL11B, RASSF2, RASSF4, RASSF5, RASSF9, RBP4, RBP5, RDH10, RECK, RECQL4, REEP1, RELN, RELT, RENBP, RERG, RETREG1, REV3L, RFC3, RFTN2, RGCC, RGMA, RGS11, RGS4, RHBDF2, RHOD, RHOJ, RHOU, RIBC2, RIMS4, RIN1, RIPOR2, RIPOR3, RMI2, RNASE2, RNASE4, RNASEH2A, RNF122, RNF128, RNF144B, RNF17, RNFT2, ROR2, RP1, RPS21, RRAGD, RRM2, RSPO3, RSPO4, RTL1, RTL3, RTN1, RTN4RL1, RTN4RL2, RTP4, RUBCNL, RUMY1, RUMY2, RUMY3, RUMY4, RUNX1T1, RXFP1, RXFP4, RXRG, S100A2, S100A3, S100B, S1PR1, SAA1, SAA2, SAAL1, SACK1D, SACK1G, SAMD11, SAMHD1, SAMSN1, SAPCD2, SBSN, SCARA5, SCARF1, SCD, SCD5, SCG2, SCML4, SCN11A, SCN1A, SCN7A, SCN9A, SCNN1A, SCPEP1, SCUBE3, SDC1, SDC3, SDK1, SDK2, SDR42E1, SEC11C, SEC14L3, SEC14L5, SECTM1, SELENOP, SELL, SEMA3B, SEMA3C, SEMA3G, SEMA4A, SEMA5A, SEMA6B, SEMA7A, SERPINA3, SERPINA5, SERPINB2, SERPINB7, SERPINE1, SERPINF1, SERPING1, SERPINI1, SEZ6, SEZ6L, SFMBT2, SFRP1, SFRP2, SFRP4, SGCD, SGK1, SGK2, SGO1, SGO2, SH2B3, SH2D3C, SH2D5, SH3RF2, SHANK1, SHC3, SHCBP1, SHF, SHISAL1, SHOC1, SHROOM2, SIGLEC15, SIM1, SINHCAF, SIPA1L2, SIRPB1, SIRPB2, SKA1, SKA3, SLC14A1, SLC16A11, SLC16A14, SLC16A9, SLC17A7, SLC19A3, SLC1A4, SLC1A7, SLC22A15, SLC22A17, SLC25A41, SLC25A45, SLC26A4, SLC27A3, SLC29A2, SLC29A4, SLC2A10, SLC2A13, SLC2A4, SLC2A5, SLC35G6, SLC37A2, SLC38A4, SLC39A8, SLC40A1, SLC49A3, SLC4A11, SLC4A3, SLC4A5, SLC4A8, SLC51A, SLC5A11, SLC6A16, SLC7A14, SLC7A4, SLC7A5, SLC7A6, SLC7A7, SLC7A8, SLC9A9, SLCO2A1, SLCO4A1, SLFN13, SLIT3, SLPI, SLTM, SMIM43, SMOC1, SMPDL3A, SMS, SNAI1, SNX10, SNX32, SOBP, SOD2, SOD3, SORBS2, SORT1, SOSTDC1, SOWAHD, SOX4, SPAG5, SPATA13, SPATA24, SPATA31G1, SPC24, SPC25, SPDYE2, SPDYE5, SPECC1, SPESP1-NOX5, SPHK1, SPHKAP, SPNS3, SPOCK1, SPON1, SPRN, SPRR2D, SPRY1, SPRY4, SPTA1, SQOR, SRGN, SRPX, SRRM3, SSC4D, SSC5D, SSH2, SSTR1, SSX1, ST3GAL5, ST6GAL1, ST8SIA1, STAB1, STAT2, STEAP4, STIL, STK26, STK33, STMN1, STOM, STON2, STRIT1, STS, STUM, STXBP2, SULF2, SULT1A1, SULT1B1, SULT1C2, SULT2B1, SULT4A1, SUPT3H, SUSD2, SUV39H1, SVEP1, SYCE2, SYN2, SYNDIG1, SYNDIG1L, SYNE1, SYNE2, SYNGR2, SYNPO2, SYT2, SYT7, TACC3, TAF7L, TAGLN, TAMALIN, TAS2R4, TAS2R5, TBC1D1, TBC1D10C, TBC1D3I, TBX19, TBXAS1, TCF19, TCF21, TCF7L1, TCN2, TDO2, TEAD4, TECTA, TEDC1, TEDC2, TEK, TENM1, TESPA1, TEX52, TFAP2D, TFAP2E, TFPI2, TGFB2, TGFBR3, TGM1, TGM2, THBD, THBS2, THEMIS, THNSL2, THRB, THRSP, THSD7B, TIMP2, TIMP3, TIMP4, TK1, TLCD2, TLCD3B, TLCD4, TLDC2, TLL2, TLR6, TLR9, TM4SF1, TMC2, TMC4, TMEFF1, TMEM132B, TMEM170B, TMEM176A, TMEM178A, TMEM179, TMEM198, TMEM204, TMEM229B, TMEM233, TMEM256, TMEM71, TMEM92, TMEM97, TMEM98, TMOD1, TMPRSS15, TMSB15A, TNC, TNFAIP2, TNFRSF10D, TNFRSF11B, TNFRSF12A, TNFRSF1B, TNFRSF9, TNFSF10, TNFSF12, TNFSF13B, TNFSF14, TNK1, TNMD, TNNC2, TNNT1, TNNT3, TNS3, TNXB, TOGARAM2, TOP2A, TP53I11, TP53INP1, TPM1, TPPP, TPPP3, TPRG1, TPX2, TRANK1, TRARG1, TRHDE, TRIB2, TRIB3, TRIM17, TRIM6, TRIM61, TRIM63, TRIM9, TRIP13, TROAP, TRPC6, TRPM2, TRPV2, TSHR, TSLP, TSNAXIP1, TSPAN18, TSPAN2, TSPAN32, TSPAN9, TSPYL5, TSSK3, TTC39C, TTK, TTLL6, TTYH1, TTYH2, TWIST2, TXLNB, TXNIP, TYMS, UBAP1L, UBASH3B, UBE2C, UBE2S, UBE2T, UCP2, UHRF1, ULBP1, ULBP2, UNC13D, UNC5B, UNC5CL, USP18, USP53, VASH2, VAV3, VCX, VCX3A, VDR, VEGFD, VGF, VGLL3, VNN1, VPS13A, VRK1, VSIR, VSTM2L, VSTM4, VWCE, VWDE, VWF, WDHD1, WDR38, WDR62, WDR76, WNK4, WNT2, XAGE1B, XAGE2, XIRP2, XPNPEP2, XRCC2, YDJC, YPEL1, ZBTB20, ZEB1, ZG16B, ZHX2, ZIC2, ZNF185, ZNF214, ZNF215, ZNF219, ZNF385B, ZNF396, ZNF423, ZNF436, ZNF438, ZNF442, ZNF589, ZNF69, ZNF703, ZNF726, ZNF730, ZNF80, ZNF843, ZP1, ZPLD1, ZWINT
